Paper: PMC12607151
Gene lists read by software from the paper's tables and supplementary files (Rummagene). Names were converted to human gene symbols, whatever the organism studied; row order is not kept.

Column: 12967_2025_6988_MOESM1_ESM.docx-7-Gene_sample
Genes (223): DIAPH3 ZNF345 OXT CALCRL RAI2 ATXN7 CXCR3 FBXO22 HP JAK2 EGR1 NR4A2 DAPK2 PAGE1 WNT8B NR3C2 IL4 AIRE ROR2 F2 GALNT3 CLIC2 FOSL2 CYP4B1 C1QTNF3 ZMAT3 ATF3 ESR1 NGB GCNT1 RARG RFPL1 KIF25 SLC30A4 ANKRD2 CD79B LRRC2 FOS FTCD SOX11 REG1A KRTAP9-9 GAMT RBPJL CITED2 DLG3 DCC IL6 IL15RA MFNG DLGAP1 KLF2 SCARF1 MED16 MUC4 GPC5 IL2 STMN2 MOG MTAP EVI2A LILRA2 SCN2B MYH11 REM1 SIM1 XPNPEP2 HOXC8 CAMK1D RNF19A CCL22 HSD17B2 TPPP3 H3C1 POU3F2 RECQL5 KCND3 KLF6 FKBPL ZNRD2 MEOX1 ING4 ITGA2B GPR173 PLA2G3 NEU2 IL6R TSBP1 SULT1C2 HK2 OCA2 IL1RAP JUNB BCL2L11 ZNF141 AANAT TREM2 PTX3 SLC13A1 CD6 MT1G PIK3CG LRP2 BGN HRH4 VIP SEMA4A CX3CR1 IL13RA2 AGRP BMAL1 RDH8 CCND2 MAFK PNMT B3GALNT1 DNASE2B PSG2 PYCARD H3C10 ERAP2 CRHBP MTTP VNN1 OR2J2 COL6A3 IL26 CRABP1 CYP3A7 PPP2R2B EN1 FGF17 PPARA AKAP12 EPPIN IFNA14 HAO1 CCL17 CXCL2 SEMA6B SHMT1 SORBS1 CD180 MCHR1 ASPN NTF3 SLURP1 LY75 EFS GADD45G PNLIPRP1 IL36G CCT8L2 PBX1 FABP4 ZP2 CDK5R2 SCN11A RETN TACSTD2 ITGB7 SIGLEC7 PTGFR AMFR NSG1 TFPI2 KNG1 GAD2 TFF2 FAT2 IL33 CD1B FLT4 SLC4A10 CAMK2A FRY SLC10A2 MTHFR PDGFB CCR8 GABPA RAPGEF4 NFE2 EPHX2 RHAG SPIB SMUG1 CSF1R FBXO40 DLX2 PRKCA MYCN GH2 ENTPD5 GZMB TPH1 DLG4 RPS20 ENPEP CRB1 OLR1 KIR2DL4 CHRNB4 CYBB PRMT8 ENPP1 PTPN22 SLC18A3 H2AC11 APOA4 FPR1 GABRA6 FABP2 GPR65 ST3GAL1 IRAK3 CXCL11 HSD17B6 NKX2-5 CLEC11A ITGB3 DCLK1 NOL4
